Source: Rummagene, which extracts columns of genes from supplementary tables. Genes are given as human symbols even where the study used another organism, and not in the table's order.

Genes (1101): CNN3, ADAR, XPO1, EIF2A, YBX1, ADNP, PPIE, EIF6, PSPC1, TMED9, CCT4, FSCN1, BUB1B, PSMC2, HSPA14, TRIM25, RPL6, FBL, CORO2A, PLOD3, RAD50, SBDS, PFN1, WDR1, PSMD2, SNRPD2, TPRN, HMGN2, EMC2, EXOSC10, HSD17B12, PDIA6, ZNRD2, ALYREF, SMC3, PSMA6, ASCC3, ALPL, RPL14, PSMD4, DDX39B, SRSF7, RAB21, HDAC6, DNM2, ARPC2, MTA2, CCDC47, RRM1, NOL6, RTN4, TSR1, SF3A2, DNAJC8, PALLD, PSMC6, GSTP1, EIF3D, RCN1, AP2A1, PRC1, ABCE1, COL12A1, RPS7, HSP90AA1, EIF3K, CAVIN1, DPM1, NCAPD3, HADHB, BRIX1, ILF3, RRP9, SSR3, GTPBP4, SUPV3L1, SNW1, CFL2, THRAP3, NT5E, DKC1, MOGS, CDC42, PLEKHG3, SRP14, CCN1, ARCN1, ZC3HAV1, TMEM43, TEX10, ACTR10, DHCR7, ATP5F1A, MISP, YTHDF3, IQGAP1, LSM14A, RACK1, DIDO1, SEPTIN11, EIF2AK2, PHB2, COPZ1, RARS1, TRIM27, HNRNPR, LMNB1, ABCC1, HACD3, NCBP1, DNAJC10, DNAJB11, OGDH, RPS27A, MARCKSL1, CCT3, VAPB, PSMD3, EEF1B2, PRMT5, PSMA4, SMARCC1, PRKDC, DDX23, HDLBP, AURKB, HNRNPUL1, CSRP2, SMC4, PRPF8, SPTAN1, DHX36, AUP1, S100A10, FAF2, PPP1CC, GNB1, PPP1R9B, RAP2B, KIF18A, SLC7A2, TARS1, SKIC8, ACTR1A, TUBA4A, RDH11, EIF4H, NEXN, RPRD2, CDC5L, SLC38A1, HUWE1, RP2, RPS6, ELOVL5, DNAJC7, LGALS1, PPP1R18, RPS4X, PA2G4, AP3D1, HSD17B4, SRRM1, CCAR1, SCARB1, TMED7, RPS21, DNAJC2, SLC2A1, SRSF2, RAB32, RPS2, RPN1, ESYT1, NCS1, CYP51A1, ASPM, INCENP, PNN, ATP2A2, DHX8, SF1, ABCF2, VASP, DCD, UQCRC2, LDHA, CTNNA2, FBXO22, NUMA1, RBM14, CAPRIN1, SRRM2, NOC3L, PTRH2, C1QBP, GART, RPS15A, RPL28, LMAN1, ATP5IF1, RRBP1, SYNPO, ZMPSTE24, MYH14, TWF1, ITGAV, SNRPD3, NELFB, SPCS3, MAP4, CASP7, FARSA, RBM27, KPNB1, EIF5, COBL, WDR12, GNB2, DNAJB1, EEF2, SSR4, LRRFIP2, SRSF10, DDX17, DDX5, TXN, ARPC5L, BAG3, GTF2I, EIF3A, YWHAE, SCAF11, FAM107B, RPS9, NOP56, TBL3, WDR6, DOCK7, PSMD12, RPL9, WDR43, YWHAG, DBN1, PODXL, SLC25A5, DEK, RPL37, BZW1, YBX3, RNPS1, GRN, KPNA2, SLU7, PFKP, RPS18, TPX2, ARL6IP4, SAFB2, SRSF11, DLD, COPA, CCDC124, RCC2, LUC7L2, RPP30, LRPPRC, RHOB, RPL18, EIF5B, WDR11, GAPDH, RPS3A, HNRNPF, PELO, LARS1, ARF4, CTNND1, NHP2, SLC39A7, CTNNA1, SEPTIN7, EEF1G, ANAPC16, EIF4G1, ABLIM1, NUP62, MPRIP, RBM10, TRA2A, FHL2, ACTG1, PRP4K, EMG1, ACTB, STX4, WDR3, DNMT1, CRKL, DDX18, SNRPB2, EIF4G2, SNRPA, PGRMC1, KHDRBS1, DDX47, RPS28, TCP1, CPSF6, CALD1, MATR3, SVIL, EIF4A1, COX4I1, LLPH, CMSS1, ARHGAP11A, RSL1D1, TMED10, NPM3, CS, PCBP2, GNG5, CRNKL1, ARPC1B, DHX30, SLC16A3, SURF4, CHERP, RPL10, SLC30A1, TUFM, SERBP1, RAB5C, EPB41L2, DIMT1, RPL13A, BOP1, PUF60, IPO5, CYB5R3, CD44, CCT8, GNL2, PPP1R12B, CFL1, MYO1B, XAB2, UBR5, EFHD2, CLTA, SEC63, EIF2S2, SEPTIN6, RTCB, EMC1, MTPAP, KTN1, CYC1, MDH2, VAPA, RAB35, UPF1, NSF, EMD, TM9SF4, TFCP2, H4C1, CDH2, PABPC4, PRPF6, PPIL3, EXOSC7, RFC3, DDX6, CDC16, BCAP31, LBR, RPL32, MRTO4, PSMA2, RPN2, FAM91A1, SLC1A4, PSMC3, FEN1, HNRNPU, SF3A3, SNRPD1, SNRNP70, MAPRE1, SRSF5, SF3B6, VDAC3, TIMM50, SRP54, CTTN, GNAI2, SSB, RPL37A, VARS1, FRG1, NONO, NOP2, SEC22B, PSMD6, BAG5, FKBP11, COPB2, SND1, ATP5PD, CNP, RPL35, MYO18A, U2SURP, PFKM, IFITM3, NAP1L1, SNRPA1, FUBP3, ACTR3, DNAJA1, HNRNPA2B1, TCOF1, PTBP1, COPB1, BZW2, TUBB4B, LIN7C, RRP12, PKM, FKBP3, SMARCA5, LYN, RPS25, DHX9, ECH1, PDIA3, RAB14, ATP5F1C, ANAPC4, HRAS, RPLP1, EIF1, SRP72, PHB1, SMC1A, TUBB, PRDX2, DHX29, MCM3, ATP5MG, IMMT, STAG2, DNAJC11, AFAP1, SREK1, TSLIG3B, HCFC1, PRPF40A, TOMM70, HSPA8, LMO7, RPL21, VDAC2, RPL17, EDF1, PSMC5, HSPA5, PRPF19, MYO1E, NOP16, SRSF1, DDX46, YARS2, TNPO1, SAFB, BST2, ACOT9, USP7, GALNT2, DDX3X, RPL7A, SNRPC, STIP1, TUBA1B, EZR, HNRNPK, EGFR, ALDOA, DSC1, ZRANB2, DYNC1LI1, SARNP, NSUN2, SMN1, DSTN, NACA, HNRNPC, PSMD11, YARS1, RAB10, CASP14, FTSJ3, RCN2, FAU, ELAVL1, TIAL1, INF2, CKAP4, RBBP7, TAGLN2, CAND1, TMPO, ACSL3, ZCCHC8, SEC61A1, PLS3, STOM, PPP1CA, CSE1L, CAV1, LARP1, ATP1B1, SF3B2, EXOC4, GRWD1, GNA11, NIFK, TPM3, PALM2AKAP2, RPL23A, HNRNPL, FLOT2, AIMP1, EBNA1BP2, CTNNBL1, SNRNP200, ANXA2, PLAUR, RPS12, RRAS2, PRMT1, PSMB5, SRRT, YLPM1, MSH2, ACLY, EEF1A2, WDR74, MCAM, SCAMP3, NOP58, ATP1B3, HSP90AB1, LANCL1, PHF5A, AHNAK, FAT3, ATP1A1, CD2BP2, MYOF, PRPF31, TAF15, H3C15, EIF3J, CWC22, FUBP1, MTHFD1, SUB1, COPE, S100A9, ARHGEF17, UTP15, PPP1CB, CCNT1, NCAPG, RPS29, RPS27L, TCERG1, RHOG, RPL29, NPM1, SEC13, ECI2, BAG2, DLST, SEPTIN10, METAP1, NEGR1, PLXNB2, DLG1, MKI67, AP2A2, YTHDC2, NUDC, PAWR, RECQL, DARS2, GAR1, SPECC1, U2AF2, AURKA, GNAS, NUP133, BUB3, ATP6V1A, GAS2L3, UTP4, RPL31, SOAT1, RBM7, RPS19, ACTR2, SPTBN2, CTNNB1, RUVBL1, HSPD1, TMOD3, TRA2B, PSMD8, CCT2, GEMIN5, ABCC4, LSM12, HLA-C, PLOD1, GNA13, SFPQ, DDOST, ANAPC5, ALCAM, RPL35A, CD59, NUCLEOLIN, PSMD1, ANAPC7, HNRNPM, H1-5, CAP1, PSMC1, CPS1, ARGLU1, PSMA5, TARDBP, FLII, PPIB, NCAPD2, SLC39A14, USP39, AIMP2, ADRM1, EFTUD2, HSPB1, PDS5A, COPG1, RRS1, LUZP1, DECR1, DDX21, ALDH3A2, RPS15, CSRP1, SFXN1, CACYBP, NUDT21, RPS27, G3BP2, YWHAZ, RPL36AL, ACTN1, PPIA, CWC15, CNN2, PDLIM1, VIM, YWHAB, COLGALT1, BTF3, ENAH, LARP4, ADAM9, NKTR, DPY30, NCLN, RPL26L1, MCM4, UQCRC1, ABCF1, BUD31, GSTM3, CHLSN, WDR82, BCAS2, KARS1, HNRNPAB, DNAJA3, ZC3H11A, GNL3, UBAP2L, CDC23, EIF3E, ATP6V0D1, SF3B4, SLC1A5, CHD4, BASP1, ALDH18A1, RPS8, BCLAF1, SF3B3, HNRNPA0, SLC16A1, RBM3, NOL11, ITGB1, RPS14, MARCKS, EIF3L, ELOVL1, SNAP23, NAT10, DDX42, THOC6, SPATS2, C17orf75, CXCR4, PYCR2, THOC5, SLC25A3, HSD17B10, TRIM28, EBP, FXR1, FLNB, B2M, CPM, ACTN4, RPL38, GCN1, RAB1A, FARSB, CISD2, HNRNPDL, CHCHD3, SLC7A11, SRSF9, CISD1, RPS20, HTATSF1, HNRNPD, VDAC1, ANLN, FASN, G3BP1, PTGES3, RALY, PPP1R9A, ERH, USP10, RPL10A, TXLNG, EPRS1, LMNB2, IGF2R, ZFC3H1, RANGAP1, SLTM, MTHFD1L, PPIL1, EIF3F, RAP1A, RPS3, HNRNPA3, U2AF1, RPS16, NUP155, CSDE1, EIF4A3, IGF2BP3, TKT, SRP9, TOP2A, MYH9, NXF1, RPL3L, CORO1C, STT3B, NUFIP2, SDHA, RAP1B, IKBIP, HSPA4, PDAP1, NAP1L4, MPHOSPH10, URB1, PCBP1, CCDC50, KIAA1671, YWHAQ, ETF1, CCT6A, RAB7A, AP2M1, HARS1, KIF20A, ECD, ATP5PO, SNU13, RPLP2, PACSIN3, PPP2R1A, PSMA1, SBSN, AIFM1, PCNA, CLPTM1, SLC12A2, TPM1, PRDX1, SF3B1, PYCR1, SLC7A5, SKP1, LYAR, EIF3G, PYM1, GNB4, TBL2, CKAP5, STT3A, RPS5, H3C1, PRPS1, KPNA3, RAD21, RPL24, KIF23, YIPF5, ENO1, POLA2, TPP2, BSG, CORO1B, UTP3, FUS, MAK16, ERLIN2, GNL3L, SNRPE, MAP7, STXBP3, GNAI1, SYNCRIP, CAD, RAB8A, PARP1, RUVBL2, DYNC1H1, COX6B1, HSPA9, SCRIB, NNT, CIRBP, NOLC1, ZC3H15, APEX1, ZNF622, SMU1, PLK1, UTP20, RPL7, HSPH1, PSMB1, PABPC1, RPL13, SPTBN1, SRP68, EIF4B, TUBB8, KIF11, IPO7, KIF4A, XRCC5, THOC2, CLPTM1L, XRN2, RPL12, MIF, RPL19, PCMT1, RPL8, COX5A, CKS2, AQR, SLC27A2, SRSF3, EIF3I, TM9SF2, XRCC6, NKRF, GNG12, HNRNPH3, ARPC3, RAB1B, CPSF7, RACGAP1, PPP1R12A, RPL27A, TJP1, WDR36, YES1, EIF3B, GDI2, CCT5, BANF1, ISY1, TMEM33, GNAI3, SEC61B, RPS11, NDUFA5, CCAR2, ACIN1, TIMM13, IMPDH2, RPL4, SLC38A2, NDUFB10, RPL36, RPS23, FLOT1, ARPC5, CCT7, SQSTM1, ATP5F1B, RAB34, CLTC, CACNA2D1, HLA-A, RPL23, HADHA, MIS12, ATP5PB, RPL5, GLG1, SON, NFXL1, EIF2S1, IARS1, TOMM22, DAZAP1, PLEC, EEF1D, STEAP3, NCAPH, DYNLL1, KIFC1, CAPZB, PRPF4, UFL1, CBX5, RPS13, RFC4, AP2B1, PDLIM7, KRAS, MYBBP1A, MLEC, RTRAF, SF3A1, CCNB1, SRP19, RPL18A, CALR, RAN, POR, PSMB3, RALA, RPL27, TXNL4A, SNRNP40, DSG2, TSLIG3A, TPM4, PUM3, FLNA, KIF14, SLC3A2, HSPA1A, WDR75, VCP, PSIP1, TFRC, POLDIP3, SPCS2, CAPZA1, SNRPF, SRPRA, IK, DDX1, EWSR1, UHRF1, PNPT1, IGF2BP1, CBX3, TXLNA, LMNA, TRIP13, SART1, PGAM5, STRAP, ATAD3A, MFAP1, SRSF6, RBM39, RPS24, LRRC59, MTREX, PLS1, NAPA, EIF3M, SF3B5, CALU, DHX15, ZNF207, MYO1C, EPPK1, CDC27, MSH6, PHF6, MDN1, HEATR1, EIF4G3, RPL3, PSMC4, PES1, SEPTIN9, SMC2, RPL30, COMT, DDRGK1, YWHAH, ELOB, WBP11, SRPRB, DNAJA2, SSBP1, RPF2, MTDH, SRPK1, DRG1, DCTN2, NDUFB11, ATXN2L, DAG1, ELOC, KPNA4, DDB1, ANAPC1, RAE1, GTF3C4, RPL22, SSR1, NMT1, TMED2, RPL15, RPL34, LAS1L, TRIO, TECR, SLC25A6, ILF2, HNRNPH1, H1-4, PRKAR2A, PSMD14, RPL11, RBMX, PRRC2C, SMCHD1, SUPT16H, FERMT2, CANX, HSP90B1, TMEM165, LRRC47, PLRG1, P4HB, EIF2D, EXOSC8, LUC7L3, PQBP1, KIF2C, RBM25, PSMA7, TTN, OSBPL8, CAPZA2, MAP7D1
Column: mmc2.xlsx-GFP_vs_BubR1_B3BD-Unnamed_1
Caption: in the SILAC experiments is available with the online version of the paper as **Data S1**  Data S1. SILAC DataThe complete list of specific and common/background binders identified in SILAC mass spectrometry experiments discussed in this study

Genes (708): SART1, OSTC, PLAUR, SNRPC, LMNB2, CCDC47, VAPA, GNL3, RPL23A, PRRC2C, CIRBP, RAB32, RPL32, STT3B, DEK, DBN1, ATXN2L, SND1, RPS5, TARDBP, TMEM41B, PRPF3, SNRPD1, LGALS1, HSPA4, SRP19, RPL35A, LIFR, DHX9, KPNA4, LDHA, ZNF622, PNN, TNFRSF21, POR, KARS1, PSMB4, TAGLN2, CSE1L, KIF20A, PHF6, CAPZA1, RACGAP1, CALU, PPIB, PSIP1, DYNC1H1, TCP1, WBP11, PDAP1, ACTR1A, PRC1, SLC35F3, EMG1, NEXN, PCMT1, SLC25A6, COPG1, GPC4, RPS28, VAPB, DNAJB11, MYO1C, AFG3L2, HNRNPC, RBM10, LMO7, WDR3, FLOT1, ENO1, CBX3, ZNF326, RAE1, STIP1, SRSF3, RUVBL1, TIAM1, TMX1, VDAC3, RPS11, SRP54, NFXL1, PCBP2, ATP6V0A1, YWHAE, PSMD1, ATP1A1, HTATSF1, RPS15A, FLOT2, YLPM1, EEF2, NEGR1, ACIN1, ATP5MK, EDF1, HNRNPF, KRT8, H1-5, FCRL3, HNRNPDL, U2AF1, ANLN, SF3A3, ALDH18A1, MARCKSL1, PLS3, SMC1A, SRP72, SRP14, CDC23, HACD3, LBR, ATP5F1A, PELO, VDAC1, ARMC6, CHTOP, SF3B5, UQCRB, YWHAB, ELAVL1, SNRPA1, PHB2, NUCLEOLIN, GNAI3, UBR5, RFC3, MATR3, SF3A2, SRPK1, WDR43, HM13, KRT17, EIF2AK2, COXFA4, BASP1, EIF3F, RECQL, COPE, CSRP1, EIF3J, KIF1A, SF3A1, SRRT, RPL10, EZR, DRG1, RPL8, TMED9, YTHDF3, RPN2, AP3D1, CD44, EIF6, XAB2, CPSF6, NNT, MISP, CTNNB1, SNRNP200, TOMM22, FTSJ3, MTA2, HNRNPUL2, KPNB1, TSLIG3B, COPB1, JAGN1, NCLN, ISY1, SMU1, RPS12, TUBA1B, TPM3, RBM26, ESD, SUB1, TMEM165, ACLY, TRMT112, ALDOA, WDR1, BAG2, BPY2, RNF121, PUF60, EEF1A2, DHX15, RPL18A, RPLP2, RFC4, PHB1, TFRC, TCOF1, STAG2, DCTN2, NIFK, PARP1, THRAP3, DHCR24, RUVBL2, RPS23, BRIX1, CMSS1, RAD17, SEC61B, GAPDH, GTF2I, FKBP3, SRRM2, ARHGAP11A, KLHL36, HNRNPH1, SNRPB2, DDX17, SFXN1, PDLIM7, DCD, EIF3I, RPL9, RPS7, CSRP2, GNL3L, UPF1, ANAPC7, NACA, NOP58, FRG1, PPIA, FAF2, ANAPC15, LUC7L3, TMED7, WDR36, CCDC124, RNF135, MYO1E, SRPRA, DKC1, CKAP2, PLS1, HNRNPM, RBM14, ELOVL1, DNAJB1, EEF1B2, MXRA7, RPS20, XRCC6, BUD31, RPN1, SLC16A1, DHCR7, RPL18, GRN, PSMA2, LARP1, DDX21, TXNL4A, MYBBP1A, MFAP1, SF3B2, RAD21, PLRG1, HSP90AB1, KRR1, NUMA1, MTDH, BTF3, HSPA5, TXLNA, SLC25A11, RPL17, PSMD11, RPL5, KIF23, THOC2, AHNAK, KATNAL2, RPS9, TMED10, SERBP1, ZNF207, EEF1A1, FHL2, TMEM43, EMC1, RPL38, ZC3H15, RPS2, CKAP4, TMEM33, FAU, RBM8A, CD2BP2, HSD17B4, PPM1A, SF3B6, S100A10, HACD2, RPL35, SLC38A2, PKM, LANCL1, MYH14, MAGT1, RBM27, EIF1, BANF1, SMARCA5, XRCC5, HDLBP, SNRPF, AFAP1, RPL14, RPS18, LRRC47, SNW1, TAF15, RPL15, PRPF38B, RPL22, EIF4E, NAP1L1, EPRS1, CKAP5, SMARCC1, CHERP, HSPH1, NOL11, SF3B1, ETF1, DDX42, HNRNPL, JUP, RPL26, FBL, ADRM1, CTTN, SRPRB, ILF2, IKBIP, LSM5, HSP90AA1, NUFIP2, SPCS3, RPL37, MYO1B, SLC16A3, RPL19, RPL29, LUC7L, RHOG, ATP1B3, SRP9, SYNCRIP, BUB3, PYCR1, RPL7A, PRDX2, DDX46, GRWD1, SRSF10, SLC7A5, BCAP31, TFF3, EIF2A, SRSF7, RRP1, RCC2, SEC61A1, REEP6, METAP1, HNRNPK, RPS14, ITGB1, SNRNP40, RRS1, EIF3H, COPA, CCNB2, ASCC3, ZMPSTE24, SPAG1, MPHOSPH10, TBL3, EIF4B, DDX6, H4C1, DDX39A, LYAR, PSPC1, FBXL12, PHF5A, TXN, SLC30A1, MTREX, RPL6, EMD, ATP2A2, KIF4A, SCD, BCAS2, MAP4, PRKDC, IPO5, YBX3, DDX27, GNG12, SMC4, MYL6, PRPF6, DDRGK1, CLPTM1, DDX23, RPL4, EPPK1, NUDC, NOLC1, SEC63, RPLP1, RNPS1, IGF2BP1, SNAP23, RPL13A, SPTBN2, HNRNPUL1, YWHAG, PRDX1, DHX36, FEN1, RSL24D1, UHRF1, KPNA2, EIF3G, EIF3A, SEC22B, APEX1, ATAD3A, B2M, LMNB1, NPM3, NAPA, RBBP4, TUBB8, SRSF2, FAM111B, HNRNPA2B1, RAB5C, KIFC1, DDOST, CSNK1A1, HSP90B1, SMNDC1, GCN1, RPL3, MTNR1A, MPRIP, ANAPC5, AIMP1, SSR4, PRPF19, AURKB, PYM1, RBM25, DAZAP1, CANX, KIF2C, HNRNPA3, RPL10A, EXOSC10, EFTUD2, MORF4L2, LLPH, FUS, LUZP1, GALNT2, DDX18, SPECC1, PUM3, TIMM50, SPCS2, PSMB6, KTN1, GPX8, YPEL5, RPS6, SET, HSPB1, YBX1, ASCC2, NHP2, RPL12, DHX29, TMOD3, PPIF, EEF1G, BCLAF1, MAP7, PRPF31, SRSF1, PSMC4, GTPBP4, RPL37A, WDR74, FLNA, DDX5, ZFR, SMCHD1, MKI67, RRP15, PPP1CA, U2AF2, HSPA8, LRRC59, SSB, TMED2, RAB8A, AURKA, LIMA1, RPL36, INCENP, BST2, SRRM1, COL4A2, RPS24, SAFB, DHX30, SQSTM1, EIF4A3, CDC26, SKP1, RPS15, RBM3, RAB21, RPL34, HMGN2, SNRPE, PGRMC1, RPS8, NAT10, METAP2, SNU13, GNB1, DNAJA1, RPS25, ANAPC1, RPL7, RPS16, SF3B3, TSLIG3A, ALYREF, RTRAF, EIF2S2, CFL1, MYH9, TXLNG, NUDT21, AHR, EIF3K, SNRPA, TPR, RPS13, U2SURP, BLM, XRN2, CCNB1, PPP1CB, ERH, TOMM70, RPL30, SRSF6, VRK1, TBL2, VDAC2, EMC2, ACTN1, MIF, IL2RG, GAR1, IQGAP1, FASN, STOM, SNRPD3, RTCB, NOP2, FKBP11, MRTO4, SCAF11, TRA2B, HSPA1A, CLTC, HNRNPR, BOLA1, RSL1D1, MTCH2, VCP, HNRNPU, KPNA1, PCBP1, ATP6V1A, EEF1D, TMCO1, PRPF38A, TUBA4A, CCT3, MT1G, CALD1, ACTR3, SNRPD2, LMNA, YWHAQ, UFL1, RRBP1, WDR75, DNAJC2, PTBP1, RAB10, USP39, EIF5, RPS27, MLEC, NCBP1, TRIM28, C2CD4B, PSMA3, PRKAR2A, CAPRIN1, SNRNP70, SLC25A5, FSCN1, DIDO1, DDX1, PSMA1, CA9, RPL27, SMC3, EIF5B, RPL23, G3BP2, EPB41L2, CTPS1, UGT2B10, RPL13, TPM4, UTP4, SLC3A2, PDS5A, SURF6, NKTR, HMGN1, SRSF5, CDC5L, SLC25A4, MCAM, PRPF8, RPS21, SF1, CDC27, SAP18, HNRNPA0, DSG2, PLK1, RPS27A, ARL6IP4, LMAN1, EBNA1BP2, PRP4K, HSPA14, ZFC3H1, PSMA5, GNAS, SBDS, SDC2, PPIE, TRIM25, RPS19, ACTL6A, RAB14, NOP56, DNAJA2, SRSF9, RCN1, NOB1, HNRNPAB, PPAN, HNRNPH3, RPL11, PNO1, RPS29, MARCKS, PSMC2, G3BP1, RPL31, RDH11, PRPF4, RPL27A, NOP16, CCT4, PRPF40A, PPIL3, ZMYND19, ITGA1, SMC2, CWC15, ELOVL5, RPS3
Column: mmc2.xlsx-BubR1_B3BD_-__loop-Unnamed_1

Genes (619): TPM1, SPCS3, SACK1D, CSTF3, RAB35, DDRGK1, RBM17, RFC5, YARS2, YTHDC2, HNRNPC, PPP2R1A, SF3A3, RHOG, PCNP, CD109, H3C1, DNAJC10, RANGAP1, EFTUD2, NT5E, STRAP, LUC7L, GAR1, ZNF207, WBP11, BUD31, RAN, RAD50, HSPA4, DIAPH3, UTP4, POR, EDF1, ANAPC7, PLK1, UQCRB, SEPTIN11, FIP1L1, CUL2, U2AF1, GCN1, IK, TRA2B, MTPAP, TMA16, DLD, SSB, RRS1, ATP5PD, ILF3, AAR2, ZNF706, RER1, ACIN1, SARNP, TXLNG, LMNB2, SPCS1, LSM4, THOC6, TMEM33, RBBP4, SPTBN1, POLDIP3, NIFK, LYN, CHERP, TM9SF2, PDHB, GIGYF2, U2AF2, RAB1B, DIMT1, ACOT9, TXLNA, PDS5B, RPRD1B, UBR5, PRPF38B, YTHDF2, EXOSC3, LLPH, GNAS, PUM3, SNW1, ELOVL1, EXOC4, CACYBP, GLG1, AHSA1, CTNNBL1, DNAJC2, POLR2A, PSMA5, RFC4, MLEC, EIF3K, COX5A, CLPTM1, ZNF638, FNBP4, NDUFV2, HTATSF1, ANAPC16, RCN2, HNRNPH2, CCAR2, UBR4, ABCE1, HSP90AB1, H1-4, EXOSC8, TPM4, OSBPL8, EBP, MT-CO2, SYNPO, LARP4, WDR3, CPSF7, PSMC4, DDOST, RBM25, CERS2, SAP18, SNRPB2, PSMB5, ACTL6A, RBBP6, DHX29, EIF3F, TIAL1, PNN, PFN2, HACD2, SBDS, TMPO, PPP6R3, PYCR2, RRP1, MAP7D1, BAIAP2L1, PYCR1, SRSF10, LSM14A, AP2B1, PGAM5, DIDO1, ARCN1, RBM14, LSM5, TMED7, LUC7L3, CRNKL1, PPAN, DHX38, INCENP, PCMTD2, SMN1, CBX3, EMC3, CAND1, PSMA3, ZCCHC8, USP10, EMD, PSMC1, ANAPC4, PQBP1, COL8A1, GLB1, PDLIM1, MTREX, BMS1, DBN1, EFR3A, CAP1, CCNT1, DDX20, CORO1B, SNRNP40, SYF2, ADRM1, EIF4H, PLEC, KNL1, CHTOP, PPHLN1, SEC61B, SRP19, VAMP7, CD59, GAN, HNRNPA3, AKAP8L, PAWR, CALU, UFL1, PELO, UTP18, ZNF326, PPIE, ASPM, MOGS, SRSF6, JAGN1, COPB1, UHRF1, CTPS1, TMED2, NIP7, NHP2, DDX1, NUP155, ATP5PB, DIS3, CMSS1, HSPH1, API5, SACK1H, STAG2, SKIC8, STXBP3, SRSF9, RPS15, HSPA14, RBM12B, YLPM1, STT3B, NCAPH, GNB4, CDKN2AIP, TCERG1, DNM2, LPL, BCAS2, WDR75, SF3B6, TMCO1, AURKA, EIF1, HNRNPR, PNISR, CDC27, PSMA6, PLAUR, TSLIG3A, CALR, EXOSC7, CDC40, PDS5A, SOAT1, FXR1, ZFR, PAK1IP1, MAK16, KIFC1, VRK1, NOLC1, SUPT16H, CPSF6, EMC2, ZC3H18, NOL9, PRPF4, MRTO4, CDC16, RBM10, SCAF8, MYADM, EXOSC2, DDX46, DAPK1, SRP72, PSMB3, SF3B3, HNRNPDL, DDX39B, CNBP, M6PR, ABCD3, CLPB, PHF6, AATF, CLN6, TRIR, THOC2, ZMAT2, CD55, SRSF11, DUSP11, NUDT21, TRA2A, RPP30, EMG1, GEMIN5, WDR74, HNRNPUL1, ACTR1A, CDC26, TP53BP1, RBM42, AP3D1, ADAR, SF1, CAV1, SFSWAP, SF3B4, DSG1, ADNP, PRPF38A, WDR18, RAB18, MMGT1, RACK1, CCT7, NUDC, RAP2B, SRSF7, ECI2, KIF2C, PRPS1, WDR36, FBLL1, KIAA1671, WDR12, KRI1, PTRH2, ARGLU1, YES1, CNN3, EIF5B, PSMA7, FAM111B, SSR3, SAFB2, KIF4A, ANAPC1, IKBIP, EIF3E, CLPTM1L, ZNRD2, NOL11, RBM26, RPL7L1, PRMT1, PRPF8, BOLA2, RBM15, SEPTIN10, ZNF622, RSRC2, DDX6, CCDC50, CYC1, EMC1, HMGN1, MDH2, NCS1, SLC30A1, NSUN2, HCFC1, TM9SF3, PLOD3, ATP5PF, NOC3L, PRPF40A, ATXN2L, UTP15, RBM7, SRPK2, KPNA4, FUBP3, NOP16, PHF5A, KRAS, LARP1, COPG1, ANAPC5, GPATCH8, SRRM2, CCDC12, CALD1, KIF11, RBM8A, RRP15, SRP54, SF3B1, ANAPC15, ATP5MG, GNL3L, METAP1, EEF1D, NAPA, CHCHD3, TXNL4A, UTP6, BTF3, SNRPD1, HACD3, HNRNPM, DDX27, SRPRA, WDR43, SCAMP3, PLRG1, PPIL1, AP2M1, CWC15, SRRM1, ESYT1, HEATR1, MFAP1, ZNF830, RPF2, DPM1, CISD2, RBMX, CTNNA2, PYM1, ZMPSTE24, HLA-C, RPRD2, CDC23, DNAJC7, RAE1, RBM3, STT3A, FRG1, PUF60, TIMM13, GTF2I, SRPK1, RAB8A, EIF4B, BUB1B, TSR1, ELOB, GEMIN4, SLC12A2, PSMA4, THRAP3, PPP1CB, NCAPD2, CCAR1, HUWE1, SRSF2, NOL6, HDAC10, CCDC47, PSMD13, RAD21, KRR1, SREK1, VCP, TRRAP, NKTR, CDC5L, PES1, COPB2, RNPS1, BOP1, TRIM27, SEPTIN6, RTRAF, ETF1, CORO1C, U2SURP, LUC7L2, BUB1, PSMC6, YTHDF3, TAF15, BCAP31, PFKM, CISD1, CCDC97, PRPF31, PGRMC2, MPHOSPH10, IGF2BP1, ZGPAT, MTA2, LBR, DDX50, RALY, NCBP1, GPX8, CDK5RAP3, DNAJC8, KTN1, SAFB, ANAPC2, PSPC1, TOE1, SEC13, PSMC3, UTP20, RRP12, ATP5PO, SCAF11, PFKP, COL12A1, FGF2, YWHAB, MDN1, KPNA3, SART1, SRSF1, PODXL, PSMA1, HSP90B1, SF3A1, AQR, PCID2, WDR1, CACNA2D1, C19orf53, RRP1B, DDX47, SLC25A3, SLC4A1AP, ANO6, PSMD3, IFRD1, NFXL1, FAF2, POLR2B, PRP4K, PDIA3, PRPF3, ALDH18A1, RCN3, SNRPE, SMTN, SDHA, MTHFD1L, PPIH, YTHDC1, SF3A2, DHX8, NUP98, NMT1, SF3B5, MORF4L2, ZFC3H1, CRKL, CCT5, ACTG1, COPZ1, RAVER1, CPM, PSMC5, NOC2L, TOMM70, EXOSC10, PWP2, PRDX2, RACGAP1, ISY1, NXF1, SON, CCT2, SNRNP200, HMMR, LRRC47, DNAJB1, EIF3L, SRRT, NCOA5, SRP9, SEC63, BUB3, RAI14, PKP3, DHX30, PSMD2, KIF2A, COPE, PSMA2, POLR2E, ELOVL5, DDX23, ATAD3A, SEC11A, ATP5IF1, HMGN2, CCT4, CTSA, USP39, SEC16A, SF3B2, PRPF6, MPRIP, ZNF281, TMEM43, AURKB, DDB1, RECQL, FIS1, ECH1, BZW1, LMAN1, GOLGA4, ANLN, SLC25A13, DDX42, SLU7, HADHB, GPALPP1, GNL2, NKRF, TARS1, LAMTOR1, SMCHD1, ERLIN2, XAB2, RRP9
Column: mmc2.xlsx-Bub1_B3BD_vs_BubR1_B3BD-Unnamed_1

Genes (777): VDAC3, DDX5, MRPL12, ZBTB1, C1QBP, LRRC47, GEMIN5, SMC2, RCN2, SLIRP, RPL34, SPCS3, RTN4, RPLP1, ATP5PD, ATP5IF1, PSMA4, SLC30A1, RPS14, FARSA, TARS1, CDC5L, TAF15, ANAPC10, JUP, IMPDH2, SQSTM1, RECQL, LRRC59, FKBP3, APEX1, COX4I1, NUDC, RPS3A, ATP1A1, ANAPC7, RAB5C, CTNND1, CLTC, HUWE1, SMU1, TPM1, S100A10, XRCC6, SRSF7, PGRMC1, RPL14, MYO1B, PRKDC, HNRNPL, U2AF2, ALYREF, EEF1D, PDIA3, SNRNP200, RPS12, RAN, CCAR1, CKAP4, PSMC6, LMO7, PPIB, TOP2A, RPL23A, TPM3, RPL8, HNRNPU, PRC1, EIF4A3, RBM25, ATL3, NUP98, METAP1, ELOB, CHD4, DDX21, ERH, NSUN2, TMEM33, HSD17B4, COPG1, SMC4, RPL22, RPS15A, BCAS2, OGDH, PFKM, G3BP1, COPA, ZCCHC10, EPB41L2, GNL3, DDX17, PHF5A, DDX23, SURF4, TTK, STT3A, XRCC5, SNU13, HNRNPAB, SF3A3, EIF3K, DNAJA1, ASCC3, DDX1, COPE, TUBA4A, ZRANB2, ABCF1, HNRNPDL, THRAP3, CD59, ANAPC16, NUP93, FASN, NEGR1, EIF5, PHB1, RALY, HEATR1, ACTN4, RPS5, HNRNPA2B1, ACOT9, SMC3, AHNAK, PSMA6, WBP11, YBX1, SNW1, ATP5PO, GTPBP4, ZC3H18, SLC1A5, GAPDH, TFRC, FAU, EIF3L, GLG1, SF3B5, RPL35A, YWHAQ, ANLN, PPP1R18, RPL27, PSMD2, UQCRH, LUC7L3, CALR, CAD, PPIA, H4C1, BRIX1, CSE1L, HNRNPA0, SLC7A5, RPL24, COPB2, ARCN1, PSMA5, HDLBP, STIP1, MYO1E, DHX9, PARP1, MTHFD1, SRP72, RAP1B, CIRBP, RSL1D1, YARS2, CAPZA1, SRP14, DHX8, ACTG1, PABPC4, UQCRC2, TUBA1B, RPS19, EEF1B2, PCBP2, FIP1L1, SART1, SLC25A4, ATP1B3, AIMP1, ILF2, DHX15, EFTUD2, HNRNPR, DDOST, SFXN1, IPO5, RBM27, EMD, NAT10, SLC25A5, HADHA, SFPQ, SRRT, IPO7, ANAPC1, RPL30, UHRF1, SLC38A2, PCBP1, HNRNPH1, LGALS1, MTHFD1L, CCT7, ZNF207, WDR75, RBBP7, FBLL1, PODXL, CCDC50, NUP210, CPSF6, RPS4X, NOP2, VCP, RPL7A, RANGAP1, SLC2A1, MISP, PYCR2, ANAPC5, RPS28, RPL12, PSMC4, TRIM25, BUB1B, EGFR, XAB2, SERBP1, ZFC3H1, PLRG1, EMG1, AATF, SF3B1, RPL27A, EFHD2, RUVBL2, HSPA8, NCAPD2, RPS24, SF1, EIF4G2, KHDRBS1, SNRPA, LANCL1, U2AF1, EIF3B, TCOF1, CPT1A, NAP1L1, MYO1C, CDC16, KIF2C, TMED10, KIF18A, SMARCA5, ANAPC4, SLC39A14, RTCB, WDR1, P4HB, GCN1, SF3A1, HNRNPA3, CDKN2AIP, RCC2, SLC25A3, KPNA2, CCNB1, ADAR, SRPRB, PSMD11, EWSR1, PAICS, AKAP8L, RBM3, PTRH2, PLK1, RNPS1, CUL4A, PPP1CA, MIF, HNRNPD, RPL10A, ACTB, ATP5F1A, ABCF2, SRSF2, BUB3, HSPA4, MRTO4, CAPZA2, RPL31, PRPF40A, MTDH, CTNNA1, DDX18, HNRNPC, POLR2E, DNAJB1, RPS13, SF3B3, HLA-A, FARSB, BCLAF1, SRSF9, G3BP2, CD44, RUVBL1, HSPA4L, GNB2, PLS3, RAB7A, SUPT16H, EIF4B, RPS15, TRA2B, SLC25A6, NOP56, CCT3, BASP1, RAB1B, GNAI1, ILF3, PSPC1, RACK1, CYB5R3, BUB1, RTRAF, B2M, ANAPC2, PTGES3, USP39, YWHAG, RPN2, NPM1, PRPF19, IGF2BP3, DSG2, DEK, SRSF3, HNRNPM, RPL28, TSLIG3A, BAG2, RPLP2, EIF3E, SVIL, CCDC47, GNB1, GRWD1, DNAJC2, TPX2, RPS7, HSPA9, VAPB, RPS23, PSMD14, MCAM, CALU, PSMA1, SRRM1, KIF5B, RPS27, EIF2S1, TIMM50, TCERG1, BZW1, PPIF, CDC26, ARL6IP4, EZR, EIF2A, PDAP1, CAPRIN1, SRSF11, PHB2, CALD1, ENO1, HSPA5, VAPA, LYAR, DCTN2, CCT5, EIF4A1, CTTN, DHX30, SNRPD1, ATP5MG, CANX, BUD31, SLC16A3, PAWR, RAE1, CDC42, TBL3, ACTR2, MATR3, GNL3L, ABCE1, YBX3, CLTA, RPS25, FLOT1, NKTR, SRSF6, ALDOA, PSMB5, RAB10, ZNRD2, EIF3F, RPL36, PRMT1, SSR4, EEF1G, CACYBP, KPNA3, CBX3, HSP90B1, MYH9, TARDBP, TRIM28, TMOD3, RPS3, PSMC1, RCN1, PRPF31, RPL4, AURKB, EBNA1BP2, SSR1, HSPB1, SEPTIN11, ATP1B1, EIF3D, CFL1, UBE2S, CORO1C, RBM10, SRP68, RBM39, HSPA1A, RPL15, SPECC1, GTF2I, SCAMP3, WDR36, RPS21, NEXN, DRG1, CTNNB1, LBR, SRP9, MKI67, ZNF622, NUP155, MAD2L1, STRAP, RPS29, WDR3, IGF2BP1, TFG, AP3D1, RRP12, SPTAN1, RPL3, FLII, NNT, CCT2, RPS16, CAND1, RPL23, PRRC2C, EIF3I, WDR74, EIF3M, POLA1, PRPF3, CCDC124, HSPD1, INCENP, PGAM5, VIM, CNN2, RPL13, HSPH1, MFAP1, VDAC2, HNRNPK, SNRNP40, BAG3, NONO, CSDE1, PPP1R12A, BST2, PSMC3, RPS20, TNPO1, AQR, MUC13, SAP18, SRPK1, GANAB, LUC7L2, RPF2, SMARCC1, TBL2, TPRN, KNL1, DLST, EXOSC10, DBN1, EIF3G, TOMM70, RPL37A, PA2G4, NUCLEOLIN, ANAPC13, RPRD2, TJP1, SNRNP70, PSMD12, CCT4, RPS8, FBL, CYB5B, SEC61B, VDAC1, PLEC, TUBA1C, BPTF, IMMT, PABPC1, PRPF6, FLOT2, EIF6, FZR1, SLC3A2, CPSF7, MYOF, CKAP5, GNAS, EPRS1, PSIP1, HSD17B12, RPS9, EEF2, YWHAZ, PPP1R9B, SF3B2, PFKP, ACIN1, PUF60, SRSF1, HSP90AA1, ARHGAP11A, FHL2, GALNT2, RPL35, CCT6A, RAB14, KIF11, KIF4A, KPNB1, CSRP1, SEC63, PSMC5, RPL10, BANF1, YWHAE, KARS1, YLPM1, PDLIM7, USP7, PYM1, NUMA1, CCAR2, SMC1A, ATAD3A, MARCKS, CSRP2, ACSL3, KTN1, SPTBN1, TCP1, RPS27A, FTSJ3, TPM4, U2SURP, SCAF11, RPS18, CTPS1, MAP4, PABPN1, RPS6, RPL17, EIF3A, TAGLN2, TUBB, SF3A2, RARS1, ARPC3, NUFIP2, SND1, SEC61A1, RPS11, IKBIP, RPN1, EIF4G1, PRDX2, BSG, RAB1A, DKC1, SNRPB2, NUDT21, PYCR1, DYNC1H1, SOAT1, CDH2, AURKA, TMPO, TMED2, BTF3, SNRPF, RPL9, EPPK1, MYBBP1A, LARP1, FUS, EIF2S2, SLC16A1, WDR12, AFAP1, CAPZB, ACLY, KIF23, MTREX, RAB2A, RPL5, PTBP1, RBM14, YWHAB, SUB1, EIF3J, PLS1, CCT8, ETF1, FLNA, LRPPRC, ATP5F1B, WDR43, SKP1, TOMM22, HNRNPH3, PPP1CB, NIFK, TXN, ELAVL1, GNAI3, EEF1A2, PDS5A, PRP4K, RBBP4, ACTR1A, EDF1, CDC27, IQGAP1, SF3B6, CBY1, DNAJA2, XPO1, NOP16, ARGLU1, LLPH, SSRP1, NACA, KIF20A, PSMB1, POLR2B, FEN1, HNRNPF, CD55, ITGB1, PRDX3, EBP, RPS27L, SNRPA1, TMX1, ZC3HAV1, PPP2R1A, RPL18, RPL19, RPS2, DDX46, H1-5, POR, ATP2A2, ATXN2L, RPL26L1, PSMC2, PRDX1, ZC3H15, KPNA1, ANAPC15, RPL18A, UBR5, SRRM2, HCFC1, GNA11, TUBB8, UPF1, RPL29, PKM, PCMT1, CDC20, SEPTIN7, ACTN1, DCD, HSP90AB1, LIMA1, FLNB, NOP58, PSMD3, EIF5B, RPL11, LARS1, PNPT1, LUZP1, SYNCRIP, SSB, DSTN, PSMD1, SNRPD3, ZCCHC8, SEPTIN9, IK, DAZAP1, ACTR3, DDX6, DHX29, GAR1, COPB1, PRPF8, SAFB, CYC1, PDLIM1, DNAJC7, EMC2, PSMA2, LMNA, UBAP2L, TSR1, PSMD6, RPL6, RPL38, SNRPD2, RPL21, GRN, PNN, RAD21, GNG12, LMNB1, CDC23, ALPL, SNRPC, RPL32, RPL7, IARS1, STOM, FSCN1
Column: mmc2.xlsx-Bub1_1-284_vs_BubR1_1-431-Unnamed_1

Paper: PMC5640511
